Gene lists read by software from the paper's tables and supplementary files (Rummagene). Names were converted to human gene symbols, whatever the organism studied; row order is not kept.

Genes (26): TBX21, CXCR3, IL3RA, SELL, KIT, CXCR4, PTPRC, CD8A, IL7R, CCR7, CCR6, CD209, CD19, CD4, KLRD1, CD14, KLRB1, NCAM1, CD27, THBD, CD33, FCGR3B, ITGA1, CD80, CCR4, CD34
Column: v1.xml-Table_2-Marker

Paper: PMC7754790
